Paper: PMC10561688
Source: Rummagene, which extracts columns of genes from supplementary tables. Genes are given as human symbols even where the study used another organism, and not in the table's order.

Column: abm-17-3-abm-2023-0050.nxml--Unnamed_0
Caption: **Table 2**  Genetic polymorphisms related to susceptibility to statin-induced adverse drug reactions among AsiansSLCO1B1VA388G (rs2306283)APOET388C (rs429358)CYP2D6CYP3A5LEPLEPRHLA-DRB1RYR2GATM
Genes (9): LEPR, SLCO1B1, CYP2D6, LEP, GATM, CYP3A5, RYR2, APOE, HLA-DRB1
